Paper: PMC8486151
Gene lists read by software from the paper's tables and supplementary files (Rummagene). Names were converted to human gene symbols, whatever the organism studied; row order is not kept.

Column: mmc2.xlsx-ST2-Unnamed_3
Caption: The multiethnic GWAS meta-analysis included studies with genotype data from the PAGE study (**Table S1**)  Document S2. Tables S1–S9
Genes (349): CTRB2, INSR, SLC39A8, ARL15, RPTOR, RGS17, PKLR, IPO9, EMSY, HTT, AOPEP, JADE2, USP49, MAML2, DTNB, SEC23IP, LMF1, OR5D18, LIN7A, PDZRN4, RANBP17, ERN1, VPS53, NELL1, HAUS6, SGCZ, FSD2, PTPN9, PDE3A, PHF13, TCF4, SORBS2, TOM1, ZMIZ1, SV2A, PML, RAI1, HS6ST3, STRC, BEND7, LAMA1, TSPAN8, AKAP6, FBRSL1, KIF3C, MGAT1, SIDT1, EBF2, COL27A1, UNC79, APIP, BIN3, ANKH, PCGF3, NF1, NUS1, MOB1B, STAG1, GPSM1, FIBCD1, MACF1, TENT5C, TRIM66, FEN1, LINGO2, SUPT3H, RMC1, BMAL1, WDR7, FAM234A, HSD17B12, QSER1, ALDH1A2, LAMC1, SLIT2, CDKAL1, TFAP2B, PGM1, NRXN3, HNF4A, ZNRF3, SPHKAP, ROBO2, RBM6, CEP68, ZNF236, H4C5, JMY, MAP2K5, IL34, MTOR, EVA1B, SUGCT, LHFPL3, BBIP1, CACNA2D3, STK35, AUTS2, BDNF, SLC39A11, ZHX3, ATXN7, EML6, TRPV5, HMBS, GBA2, DNM3, TM6SF2, TRIM59, CRYBA2, ABCB10, PTEN, PRC1, PPARG, THADA, PRIM1, ZC3H4, ASTN2, NOS1, GALNT3, YTHDF2, DNAJC2, SBF2, AFF3, LTBP3, SLC38A9, CCDC92, LRRC74A, FOXK1, DEPDC5, CCM2, TRAF3, PEPD, RREB1, BPTF, JAZF1, PLEKHM3, ST6GAL1, RFT1, CTBP1, ZNF76, ZZEF1, CYTH1, SRGAP2, CALCR, MSRA, CCDC9B, ERLIN1, TCF7L2, PURG, ZNF799, GCDH, TSHZ2, PARP8, LEPR, TCF3, HHIP, ABCC5, NLGN1, CCND1, ZNF10, PIM3, SLC1A2, HPSE2, DGKD, TRPS1, MAGI2, CWH43, TPCN2, TMEM87B, CRYBA1, UBE2O, AP3S2, SLC22A3, EP400, SP9, PRDM5, KCNQ1, HMG20A, HDAC9, UBE2E2, FAM13A, SGIP1, PRKD1, MED27, ERBB4, ARID5B, ANKRD28, BCL2, AMFR, TM4SF4, NFATC2, ARAP1, SETD5, UBE3C, TCF12, TH, PLEKHM2, CTTNBP2, CCND2, ANKDD1B, GINS2, IFT52, FAF1, NUP160, NOL4, PLEKHA1, MYO5C, MTNR1B, GLIS3, FXYD2, CBX1, ACVR1C, BRD3OS, UNC5C, EYA2, NEGR1, COBLL1, NKX6-3, CNTNAP2, ZBTB46, GLP2R, RFX3, KCNK17, MBNL1, KSR2, TBCE, ART3, MNAT1, TRIM63, MAFF, RBMS1, NTAN1, RASGRP1, RNF6, NFAT5, HAT1, TET1, CASR, RAB3C, MYO19, CNTN2, BCL2L11, ZNF800, MARK3, ADCY5, SLC2A2, NOTCH2, PLXND1, REV3L, LARP1B, MFHAS1, SHQ1, GUCY1B1, PPP4R3A, TMEM106B, GTF2I, BNIPL, SAT2, KDM3A, LTK, COPB1, ZBTB26, PNPLA3, SLC9B1, SCD5, AOC1, OR5B17, MTRFR, FAM227B, HSF1, SLC12A8, ATP8B2, ZFPM1, EPB41L4B, AZIN1, GCK, MAML3, PTGFRN, USP3, MDM4, TMEM219, ADAMTSL3, ABCC8, SINHCAF, STAU2, JMJD1C, KDF1, AOAH, MED23, PATJ, FCGRT, SMARCC1, SLCO4A1, HNF1B, CRHR2, SEC16B, KDM4B, ABO, SLC30A8, WNT8A, ETAA1, MDGA2, APOE, POU5F1, KCNJ12, IGF1R, GRID1, WFS1, PNKD, CUL1, CHD4, DDC, SLX4, GCKR, PCBD1, FTO, CRTC1, FAIM2, NFIB, HNF1A, CDKN1B, LRFN2, CPNE4, NHSL1, IGF2BP2, PROX1, SHROOM3, WSCD2, HEATR5B, CMIP, JARID2, ARVCF, CDH7, RPL13, USP44, BRAF, CAMK2G, EIF2S2, ENO3, ZBTB38, ACSL1, HOXC6, TTN, ACE, FOCAD, ATP2A1, NSD1, KCNH7
